Paper: PMC9951815
Gene lists read by software from the paper's tables and supplementary files (Rummagene). Names were converted to human gene symbols, whatever the organism studied; row order is not kept.

Column: Table_3.xlsx-Down-regulated_p-value_0_05-GENE_NAME
Caption: Click here for additional data file
Genes (361): ZNF628, SH2B1, KLF16, HES6, GMIP, LSM11, AKT1, MAP1LC3A, SREBF1, ARAP3, ADGRE3, CSF3R, SCNN1A, PLEKHG3, FRAT1, ZNF467, PLK2, HDAC7, ZFPL1, MPZ, SEMG1, EGLN1, GRHL1, ALOX15, FBXL8, IDO1, ATG2A, RGS1, ALOX5AP, SLC25A37, CFAP184, MAST3, BCL2A1, CD109, PKN3, SPATA2L, ZNF787, FCGR1A, NTRK1, B9D2, NARF, CELA2A, FRAT2, BICRA, CHMP2A, ECE1, PTCD1, SLC44A2, MIDN, TUBA1A, CXCR4, ADGRG3, VPS9D1, MED25, EPHB1, PINK1, GALNT14, KY, MSRB1, CSNK1A1L, CHRNE, CITED4, IL33R, H3-3A, USB1, DNAJB1, APOBEC3A, AREG, BTG2, ST3GAL4, PPP1R15A, AMPD2, RAD9A, LIMK2, PIM3, CSF2RB, CYSTM1, MEGF6, B3GNT8, IRF1, C1orf74, TMUB2, EPHB6, CEBPB, LRFN1, SOCS1, TNIP1, GGT5, JPT1, FMNL1, BAIAP3, CCDC88B, BASP1, NEIL3, TNFRSF4, XPO6, KIF26A, NECAB2, ZFP82, HSPA6, DAPK2, LOXL1, PXN, UGT2B11, UBTD1, LZTS3, IRS2, PACSIN3, SLC12A1, C5AR1, LRG1, SEMA3B, RAB3A, XKR8, ITGB4, RGL3, INPP5K, COL23A1, APOBR, BCL3, CYP4F12, ZC3H12A, DGAT2, CEACAM1, ITGAX, RNF19B, ERF, WDCP, TECPR2, RAX2, MAP2K7, ORAI2, PDLIM7, STARD10, PMAIP1, NCF4, SBNO2, CHRM4, LY96, BOK, SCN2B, DDIT3, GJD3, DRC1, ZNF175, PPM1F, PNMA6A, PLAUR, FOLR3, PER1, SH2B2, AQP9, NADK, OXER1, ARID5A, PPP1R16A, GLUL, ABCG1, CBX4, HGD, CRACDL, PRKD2, NSUN7, CENPM, LRP10, HELZ2, IER2, LIN7A, TP53INP2, IL34, IFITM2, NCF1, MCTP2, MAFF, RSPH14, FCGR2A, MTFP1, DUSP2, CLEC2B, TSC22D4, SIRPA, PLVAP, MAPK3, RELB, GNB2, SETD1B, FBRS, PACS1, SYN2, FPR1, HLA-B, CDKN2D, R3HDM4, TMEM119, SIPA1, FAM53C, FAM174A, ADM, TIGD3, SCGB3A1, LITAF, JAK3, FBXO33, SLC45A4, ANKRD37, H1-1, ZDHHC18, JUND, CYB561, MICALL1, RETN, GRAMD1C, NFIL3, RAB36, KDM6B, LPAR2, CXCL6, SIK1, ADAM8, ZNF746, KLF13, UBE2M, TREML2, DOK4, SECTM1, TMEM164, NOTCH1, PGGHG, PRSS33, ELAPOR1, TRPM5, THBD, TALDO1, C17orf107, SDK1, NINJ1, PCP2, EFCAB13, DUSP1, DPEP3, JUNB, MYLIP, THRB, MMP25, SLC2A3, IL4R, WWC3, TEX101, KDM4B, CFAP95, TGFA, PANX2, TP53I11, NFKBIA, SLC19A1, DHRS13, MBD6, CDA, GNG10, FUT7, MXD3, GALNS, CSF1, ZFP90, FFAR1, CIC, XKR3, LDHC, MBOAT7, S1PR4, ST6GALNAC2, SPI1, PLK3, CACNA1E, CEACAM4, FABP6, LRCH4, ABTB2, PHC2, ARHGAP9, ICAM3, PXDN, COL18A1, PLIN4, TREM1, AGRN, SOCS3, MADCAM1, FCER2, FOXD2, ICAM1, SLC6A6, IFRD1, MED30, SNAPC1, PREX1, SHKBP1, SIPA1L2, SMPD3, ABTB1, AOC2, MS4A3, AFF2, FOXM1, PLIN5, ROPN1L, YPEL3, IL1RN, EXOC3L1, RFX2, ELL, ZDHHC19, CSRNP1, TLE3, ITPRIP, MKNK2, WHRN, TRPV4, VASP, GADD45B, ZNF799, PNPLA2, ABCA7, HLX, LEPR, NFKBIZ, ZFP36, TNFAIP3, PRMT2IP, FAM53B, FLOT2, CLDN9, UBALD2, CHST13, RAB43, PFKFB3, MSL1, DYNLT4, RASGRP4, KLF5, VAMP2, PLPPR2, RNF166, MYO1F, CCNJL, NLRP6, DEDD2, CRISPLD2, S100P, TFE3, IRF2BPL, SLC12A9, JUN, NTNG2, CYP4F3, COL9A3, UBN1, REM2, ZNF316, OSM, PHOSPHO1
